Gene lists read by software from the paper's tables and supplementary files (Rummagene). Names were converted to human gene symbols, whatever the organism studied; row order is not kept.

Genes (28): ACTN1, ANKMY2, ANPEP, BEX4, BNIP3, BYSL, CLGN, CLIC4, CRYBG3, FEN1, GABARAPL2, HBP1, KRT15, LANCL1, LGALS3, LMNB1, MCM6, MEF2A, NBL1, NUP205, PCNA, PGRMC2, SELENOP, TPX2, TRIP13, TUBA4A, TXNL4A, VARS1
Column: 1471-2105-8-108.nxml--Unnamed_2
Caption: a vast majority of genes were identified by both probe set definitions. Of the 4**2**  Increased transcript specificity by using the newly defined probe setsGene symbolBNIP3ANKMY2TRIP13PGRMC2TXNL4ABEXL1TPX2LMNB1SEPP1KRT15MGC2574MCM6NBL1CLGNTUBA1FEN1LGALS3DKFZp667G2110ACTN1HBP1CLIC4LANCL1PCNAMEF2AGABARAPL2BYSLVARSNUP205ANPEP

Paper: PMC1853115
